Paper: PMC12106491
Gene lists read by software from the paper's tables and supplementary files (Rummagene). Names were converted to human gene symbols, whatever the organism studied; row order is not kept.

Column: 44356_2025_25_MOESM6_ESM.xlsx-canINS-gene
Genes (55): ACTG1, ADGRG6, ADGRL3, C6, CD70, COL11A1, CRYBA4, DEPTOR, DMD, EDIL3, EEF2, EPB41L3, ESYT3, FANK1, FBXL7, FMN2, FST, GALNT17, GALNT18, GALNT3, HMCN2, INA, ITGBL1, KCNJ5, KCNQ2, KCTD8, LAMA4, LDLRAD1, LHX9, MARCKSL1, MEF2C, MKNK2, MMP2, NRP2, OCA2, P2RX7, PCDH7, PEA15, PIEZO2, POLR2E, PROM1, PROS1, RAPGEF5, SCML2, SGCA, SHROOM3, SLIT2, SRSF3, TAGLN2, TNNC1, TOX, WBP2, ZFR2, ZNF521, ZNF804B

Column: 44356_2025_25_MOESM6_ESM.xlsx-CM-gene
Genes (37): BCHE, BEX2, BICC1, BIRC5, BST2, CCNB2, CHL1, CNTN5, COX7B2, CTAG2, DLGAP5, DMD, EDNRB, GHR, GPC5, H2AC14, H2AC16, H2BC13, H2BC9, H3C2, H3C3, H3C4, H3C7, H3C8, H4C9, HMMR, KEL, KIF20A, MGAT4C, OCA2, PDE1A, PPP1R9A, ROBO2, SCML4, STAC, TENM4, TYRP1

Column: 44356_2025_25_MOESM12_ESM.xls-canINS_fresh_vs_canINS-cryo-Unnamed_0
Genes (1391): AACS, AAK1, AATF, ABHD18, ABL1, ABLIM1, ABRAXAS2, ACACA, ACAP2, ACER2, ACER3, ACLY, ACOX1, ACSL4, ACTB, ACTN1, ACTR2, ACTR3, ADAM12, ADAM9, ADD1, ADD3, ADIPOR2, ADK, ADRM1, AEBP2, AFDN, AFF3, AFG2A, AFTPH, AGAP1, AGGF1, AGO3, AGPS, AHCTF1, AHNAK, AKAP13, AKT3, ALCAM, ALDH18A1, ALMS1, AMOTL2, ANAPC4, ANAPC7, ANKIB1, ANKRD12, ANKRD13C, ANKRD17, ANKS1B, ANLN, ANO4, ANO6, ANP32B, ANTXR1, ANTXR2, ANXA5, AOPEP, AP2A2, APLP2, APP, APPBP2, APRT, ARB2A, ARCN1, ARFIP1, ARFRP1, ARHGAP17, ARHGAP21, ARHGAP24, ARHGAP31, ARHGAP32, ARHGAP35, ARHGAP42, ARHGAP5, ARHGEF12, ARID1B, ARID2, ARIH1, ARIH2, ARL15, ARL6IP5, ARL6IP6, ASAP1, ASB3, ASH1L, ASPM, ASXL1, ATAD2B, ATE1, ATF3, ATF6, ATG101, ATG4C, ATG5, ATG7, ATL3, ATM, ATP10D, ATP11B, ATP13A3, ATP1A1, ATP1B3, ATP2A2, ATP2B1, ATP2C1, ATP5IF1, ATP5PB, ATP6V1F, ATP6V1H, ATP8B1, ATP9B, ATRN, ATXN2, ATXN2L, AUH, AZIN1, B4GALT1, BABAM2, BAZ1B, BAZ2A, BCAS3, BICC1, BIRC5, BIRC6, BIVM-ERCC5, BLM, BLOC1S5, BLVRB, BMP2K, BMPR2, BMS1, BNC2, BORCS5, BRCA1, BRCA2, BRD10, BRD2, BRIP1, BRWD1, BTAF1, BTBD19, BTBD9, BTF3, BTG3, BUB1, BUB1B, C1QBP, C5orf15, CAB39, CACNA1C, CACNA2D1, CALD1, CALR, CAMK1D, CAMK2D, CAMKMT, CAMSAP2, CAP2, CAPG, CARS1, CASC3, CASP7, CASP8AP2, CAVIN3, CBFB, CBLB, CCAR1, CCDC15, CCDC180, CCDC66, CCDC88A, CCNY, CCSER2, CCT5, CD164, CDC27, CDC40, CDC42, CDC42BPB, CDC7, CDCA2, CDCA7L, CDH13, CDH2, CDH6, CDK14, CDK5RAP2, CDK6, CDK8, CDKAL1, CDKN1A, CENPW, CEP135, CEP152, CEP170, CEP192, CEP350, CEP41, CEP72, CERS6, CERT1, CGNL1, CHAF1A, CHCHD10, CHCHD2, CHCHD3, CHD1L, CHD2, CHD4, CHD6, CHD9, CHEK1, CHMP2A, CIAO2B, CIT, CKAP4, CKAP5, CLASP1, CLCN3, CLDND1, CLSTN1, CLTA, CLTB, CLU, CNOT1, CNOT2, CNOT4, CNOT7, CNOT9, COBLL1, COL11A1, COL1A1, COL1A2, COL4A2, COL5A1, COL5A2, COMMD1, COMMD10, COMMD4, COP1, COPB2, COPE, COPS6, COQ6, CORO1C, COX4I1, COX5B, COX8A, CPAP, CPD, CPNE8, CPSF7, CPT1A, CRAT, CREB3L1, CREB5, CREBBP, CRIM1, CRPPA, CRTC3, CRYAB, CSE1L, CSNK1G1, CSNK1G3, CSRP2, CSTF3, CSTPP1, CTNNAL1, CTNNB1, CTTN, CUL1, CUL2, CUX1, CWC22, CYC1, CYCS, CYFIP2, CYRIB, DAAM1, DAB2, DAG1, DAGLB, DCAF10, DCAF12, DCAF5, DCK, DCLK1, DCLRE1A, DCP1B, DCPS, DCTD, DCTN1, DCUN1D4, DDAH1, DDIT3, DDR2, DDX17, DDX20, DDX42, DENND1A, DGKA, DHRS7, DHX15, DHX9, DIAPH1, DIAPH2, DIAPH3, DIP2B, DIS3, DIS3L, DISC1, DLC1, DLG1, DLGAP5, DMXL1, DNAJA1, DNAJC10, DNAJC13, DNAJC3, DNPH1, DOCK1, DOCK3, DOCK7, DPH6, DPP4, DPP8, DPY19L4, DPYD, DPYSL2, DPYSL3, DST, DTNA, DUS4L, DVL3, DXO, DYM, DYNC1H1, DYNC2H1, DYNLL1, DYRK1A, DZIP1, ECPAS, ECT2, EDF1, EEF1B2, EEF2, EEFSEC, EFHD1, EFR3A, EGLN1, EHBP1, EHMT1, EIF2AK4, EIF2B3, EIF2S2, EIF3B, EIF3F, EIF3G, EIF3I, EIF3K, EIF4A2, EIF4A3, EIF4G1, EIF4G2, EIF4G3, EIF5B, ELP4, EMC6, EML4, EML5, EMP3, ENAH, ENO1, ENY2, EOGT, EP300, EPB41L1, EPC1, EPC2, EPS15, EPS8, ERBIN, ERC1, ERCC6L2, ERGIC1, ERO1A, ESYT1, ESYT2, ETF1, ETFB, ETV5, ETV6, EVI5, EXOC1, EXOC4, EXOC6, EXOC6B, EXT1, EXT2, EZH2, F3, FAF1, FAF2, FAM120A, FAM135A, FAM13A, FAM171B, FAM204A, FAM20B, FANCC, FANCD2, FANCI, FAR1, FARP1, FARS2, FASTKD1, FAT1, FBLN7, FBN1, FBXO11, FBXO21, FBXO34, FBXO42, FBXW2, FBXW7, FCHO2, FERMT2, FGFR2, FIBP, FILIP1L, FKBP11, FKBP3, FKBP5, FLNB, FLT1, FMR1, FN1, FNBP1, FNBP4, FNDC3A, FNDC3B, FOCAD, FOS, FOXJ3, FOXP1, FRYL, FSD1L, FSTL1, FTL, FTO, FXYD5, FYN, FYTTD1, G2E3, GAB1, GABPB2, GADD45B, GADD45GIP1, GALK1, GALK2, GALM, GALNT1, GAPDH, GAPVD1, GATAD2A, GEN1, GFM1, GGTA1, GIGYF2, GLB1, GLCCI1, GLCE, GLG1, GLI3, GLIS3, GLMN, GLRB, GLS, GNAQ, GNAS, GNB1, GOLGA5, GOLGA7, GOLM1, GPAM, GPATCH2, GPATCH4, GPATCH8, GPBP1, GPD2, GPHN, GPSM2, GRAMD2B, GRIP1, GRSF1, GSK3B, GSTA4, GSTP1, GTF2E2, GTF2I, GTF3C3, GULP1, GXYLT2, H3-3A, HACE1, HAPSTR1, HCFC1, HDAC2, HDAC8, HEATR1, HECTD1, HERC4, HES2, HIBCH, HIPK2, HNRNPA3, HNRNPDL, HNRNPUL1, HSBP1, HSD17B10, HSD17B12, HSPA5, HUWE1, HYCC1, IARS1, IBTK, ICE2, IDE, IFRD1, IFT20, IFT46, IFT74, IFT88, IGF1R, IGF2BP2, IGF2R, IGFBP7, IKBKG, IL6ST, IMPACT, IMPDH2, INCENP, INO80, INTS10, INTS6, IPO7, IQCB1, IQGAP1, IQGAP2, ITFG1, ITGA1, ITGA5, ITGA9, ITGB1, ITPR2, ITSN2, JADE1, JAK2, JCAD, JKAMP, JPT2, KANK4, KANSL1, KANSL3, KAT6A, KAT6B, KCTD10, KCTD3, KDM2A, KDM3B, KDM4A, KDM4C, KDM5A, KIAA1191, KIAA1217, KIAA1328, KIDINS220, KIF16B, KIF18A, KIF1B, KIF2A, KITLG, KLF12, KLHL5, KMT2A, KMT2B, KMT2C, KMT2E, KNL1, KNTC1, KPNB1, LAMA3, LAMC1, LAMTOR2, LANCL1, LARP1B, LARP4, LASP1, LATS2, LCLAT1, LCORL, LDHB, LGALS3, LGALS8, LHFPL6, LIFR, LIMCH1, LIN9, LMBRD1, LMO4, LMO7, LONP2, LOX, LOXL1, LPGAT1, LPP, LRPAP1, LRPPRC, LRRC49, LZIC, MACF1, MAGED1, MAGI1, MAML1, MAML2, MAN2A1, MANBA, MANF, MAP2, MAP2K4, MAP2K5, MAP3K20, MAP4K3, MAP4K4, MAPK1, MAPK6, MAPK8, MAPK9, MAPKAP1, MARCHF6, MARK3, MAST2, MBNL1, MBNL2, MBTPS1, MCC, MCL1, MCM10, MCM2, MCM5, MCM6, MCU, MDFIC, MDM2, ME1, ME2, MED1, MED13, MED13L, MED27, MEF2A, MEI4, MEIS2, MELK, MET, METTL16, METTL5, MFHAS1, MFSD8, MIB1, MICOS13, MICU2, MIGA1, MKLN1, MLLT10, MMS22L, MPC2, MPG, MRPL18, MRPL20, MRPL27, MRPS27, MRPS34, MRPS35, MRTFA, MSH2, MSH3, MSH6, MSRB3, MT-ATP6, MT-ATP8, MT-CO1, MT-CO2, MT-CO3, MT-CYB, MT-ND1, MT-ND3, MT-ND4, MT-ND4L, MTA3, MTBP, MTCL1, MTHFD1, MTHFD1L, MTHFD2L, MTPN, MTREX, MVB12B, MYCBP2, MYH10, MYH9, MYL12B, MYLK, MYO10, MYO1B, MYO1C, MYO1D, MYO1E, MYO9A, MYOF, N4BP2, NAA15, NAMPT, NAV3, NAXE, NBAS, NBEA, NBEAL1, NCAPD2, NCAPD3, NCAPH, NCBP1, NCKAP1, NCKAP5, NCKAP5L, NCKIPSD, NDC1, NDFIP2, NDUFA13, NDUFA6, NDUFAF3, NDUFB10, NDUFB11, NDUFB2, NDUFB4, NDUFB9, NDUFS1, NDUFS2, NDUFS7, NDUFV1, NEDD1, NEDD4L, NEK1, NF1, NF2, NFAT5, NFE2L2, NFIA, NFIB, NFX1, NHERF2, NHP2, NIBAN1, NINJ1, NINL, NIPBL, NKTR, NMD3, NNT, NOL10, NOL8, NOP10, NOPCHAP1, NOTCH2, NPEPPS, NR3C1, NRF1, NSD1, NSD2, NSD3, NSRP1, NSUN2, NSUN6, NT5C, NT5DC1, NUAK1, NUDT3, NUFIP1, NUP205, NUP214, NUP35, NUP58, NUP93, NUP98, NUPR1, NXN, OGA, OGT, OPN3, ORC4, OSBPL10, OSBPL1A, OSMR, OTUD4, OTUD5, OXR1, OXSR1, P4HA1, PABPC1, PABPC4, PACS1, PACSIN2, PALLD, PALM2AKAP2, PAM, PAN3, PAPSS1, PARD3, PARD3B, PARK7, PAXX, PBRM1, PBX3, PCCA, PCGF6, PCMTD1, PCNA, PCNT, PDAP1, PDCD6IP, PDE1A, PDE8A, PDLIM5, PDS5A, PDSS2, PEBP1, PFDN5, PFDN6, PFN1, PFN2, PGP, PHC3, PHF14, PHF21A, PHIP, PHKB, PHLPP1, PHPT1, PIAS1, PIBF1, PICALM, PIGK, PIK3C2A, PINX1, PIP5K1A, PJA2, PKN2, PKP4, PLCB1, PLD1, PLEC, PLEKHA5, PLEKHM3, PLOD2, PLS3, PMS1, PNP, PNPLA8, POC5, POLA1, POLD2, POLR2A, POLR2B, POLR3B, POU2F1, PPAT, PPFIBP1, PPHLN1, PPIG, PPIP5K2, PPME1, PPP1CA, PPP2CA, PPP2R3A, PPP2R5C, PPP2R5E, PPP3CA, PPP3CB, PPP3CC, PPP4R3A, PPP6R2, PPP6R3, PRDX1, PRDX2, PRDX6, PRELID1, PREP, PRIM2, PRKACB, PRKCA, PRKCE, PRKCI, PRKD3, PRKDC, PRKG1, PRMT1, PRMT3, PRPF8, PRPSAP1, PRR14L, PRRC2A, PRRC2B, PRRX2, PRUNE1, PSD3, PSENEN, PSIP1, PSMA6, PSMB4, PSMB5, PSMB6, PSMC2, PSMC4, PSMD4, PSMD8, PSME4, PSPH, PTBP2, PTEN, PTK2, PTPN12, PTPN13, PTPN14, PTPN21, PTPN9, PTPRK, PTX3, PUM1, PUM2, PUS7, PXK, QKI, QSER1, R3HDM1, RAB11B, RAB11FIP2, RAB18, RAB3GAP1, RAB7A, RABAC1, RABEP1, RABGAP1, RAD18, RAD21, RAI14, RANBP17, RAP1GDS1, RAP2C, RAPGEF4, RASA1, RASAL2, RASSF3, RBBP4, RBL1, RBM5, RBM6, RBMS1, RBPJ, RBPMS, RCAN3, REEP3, RERE, REV1, REV3L, REX1BD, RFC2, RFC3, RFX3, RFX7, RGS7, RHOBTB3, RHOQ, RHOT1, RIC1, RICTOR, RINT1, RIPK2, RLF, RNASEH2B, RNASEH2C, RNASEK, RNF115, RNF126, RNF130, RNF145, RNF169, RNF181, RNF19A, RNF20, RNF216, RNGTT, RNLS, RNPC3, ROBO1, RPA1, RPF1, RPGR, RPL11, RPL14, RPL17, RPL18, RPL19, RPL27, RPL27A, RPL28, RPL3, RPL31, RPL36AL, RPL7A, RPL8, RPLP0, RPRD2, RPS10, RPS17, RPS19BP1, RPS26, RPS4X, RPS5, RPS6KC1, RPS7, RPS9, RPSA, RPTOR, RRM1, RRM2, RRN3, RSF1, RTKN2, RUFY2, RUFY3, RUNX1, RUNX1T1, RWDD4, S100A11, SAE1, SAFB, SAFB2, SAMD4A, SAR1B, SARNP, SBF2, SCD, SCD5, SCFD1, SCMH1, SCYL2, SDC4, SEC14L1, SEC16A, SEC24D, SEC31A, SEC61A1, SEL1L, SELENOS, SELENOW, SEMA3C, SENP6, SERPINB1, SESN2, SETD2, SETD5, SETDB2, SETX, SF3A1, SF3B3, SFMBT1, SFSWAP, SFXN1, SGMS1, SH3BGRL, SH3RF1, SH3RF3, SHOC2, SHQ1, SIK3, SIMC1, SKAP2, SKI, SKIC3, SKP1, SLC20A1, SLC25A16, SLC25A36, SLC25A37, SLC25A6, SLC30A7, SLC33A1, SLC36A4, SLC38A1, SLC38A2, SLC39A10, SLC39A7, SLC4A7, SLC7A11, SLC7A5, SLF1, SLIRP, SLMAP, SMARCA2, SMARCC1, SMG6, SND1, SNF8, SNRNP27, SNRPA1, SNRPD2, SNRPN, SNX13, SNX14, SNX27, SNX5, SNX9, SOD1, SOS1, SP1, SP3, SPATA7, SPATS2, SPC24, SPCS1, SPECC1, SPIDR, SPIN1, SPOP, SPPL2A, SPTBN1, SRBD1, SREK1, SREK1IP1, SRGAP1, SRI, SRM, SRP14, SRSF3, SS18, SSB, SSBP2, SSR1, SSR3, SSR4, ST7, ST7L, STAG1, STAG2, STAM2, STARD13, STAU2, STK3, STK39, STK4, STRBP, STRN3, STT3A, STX18, STXBP3, STXBP5, SUPT16H, SUPT3H, SUPT5H, SWAP70, SYNE1, SYNGR1, TACC1, TADA2A, TAF10, TAF15, TAF2, TAF3, TAGLN, TANC2, TANK, TAOK1, TAOK3, TASOR, TASOR2, TBC1D32, TBC1D5, TCERG1, TCF12, TCF20, TCF4, TCF7L1, TCF7L2, TCFL5, TEAD1, TENM3, TENT4B, TES, TEX14, TGFB2, TGS1, THADA, TIA1, TIMM8B, TIMP3, TINAGL1, TJP1, TJP2, TK1, TLK1, TLK2, TM9SF2, TM9SF3, TMBIM6, TMCC1, TMED3, TMED7, TMED9, TMEM108, TMEM131, TMEM147, TMEM47, TMEM64, TMOD3, TMSB10, TMTC1, TMTC2, TMTC3, TMX3, TNKS, TNKS2, TNPO1, TNPO3, TNRC6A, TNRC6B, TOP1, TP53, TPK1, TPM1, TPM2, TRAPPC5, TRIM33, TRIM37, TRIM4, TRIO, TRIOBP, TRIP12, TRMT10B, TRMT112, TRPC4AP, TRPM7, TRRAP, TSC22D1, TSPO, TTC17, TTC28, TTC3, TTC7B, TTF2, TUBB4B, TUBGCP5, TULP3, TXNDC5, UBA1, UBA3, UBA52, UBA6, UBAP2, UBAP2L, UBB, UBC, UBE2A, UBE2E1, UBE2G1, UBE2K, UBE2Q1, UBE2R2, UBE3A, UBE3C, UBE3D, UBE4A, UBE4B, UBL3, UBR1, UBR2, UBR4, UBR5, UBXN1, UBXN2A, UCK2, UGDH, UGGT2, UHRF1, ULK2, UNC5B, UQCR10, UQCRFS1, USO1, USP10, USP12, USP15, USP24, USP32, USP33, USP34, USP39, USP47, USP7, UST, UTP20, UTP6, UTRN, UVRAG, VCL, VDAC2, VEZT, VGLL4, VIRMA, VMP1, VPS13A, VPS13B, VPS13D, VPS35, VPS8, VTI1A, VWA8, WAPL, WASF2, WASL, WDFY3, WDHD1, WDR33, WDR36, WDR45B, WDR7, WDR75, WDR76, WDR83OS, WNK1, WNK3, WNK4, WRN, WRNIP1, WSB1, WWC2, WWOX, XPO1, XPO4, XPO6, XPOT, XPR1, XRCC4, XRCC5, YAF2, YAP1, YARS1, YBX1, YBX3, YEATS2, YME1L1, YWHAH, ZBTB11, ZC3H18, ZC3H4, ZC3H7A, ZCCHC7, ZDHHC20, ZEB1, ZFAND3, ZFC3H1, ZFHX3, ZFP36L2, ZFP64, ZFPM2, ZFR, ZFYVE9, ZMPSTE24, ZMYM1, ZNF148, ZNF277, ZNF292, ZNF358, ZNF407, ZNF451, ZNF609, ZNF638, ZNF644, ZNF704, ZNF713, ZNHIT6, ZW10

Column: 44356_2025_25_MOESM12_ESM.xls-CM_fresh_vs_CM_cryo-Unnamed_0
Genes (1417): AAK1, AASDHPPT, ABI1, ABI2, ABR, ACLY, ACOT13, ACP5, ACSL4, ACTG1, ACTN1, ACTR2, ACYP2, ADAM10, ADAM17, ADCY1, ADGRG1, ADH5, ADSS2, AFF4, AFG3L2, AGAP1, AGAP3, AGO1, AGPAT3, AIFM1, AKR1A1, AKR7A2, ALDH9A1, ALKBH7, ANAPC11, ANK2, ANKRD12, ANKRD44, ANKS1A, ANKUB1, ANO10, ANXA1, ANXA2, AOPEP, AP1S1, AP1S2, AP2A2, AP2B1, AP2S1, AP3S2, APEX1, APLP2, APPL2, APRT, ARB2A, ARF1, ARF4, ARFGEF2, ARHGAP18, ARHGAP24, ARHGAP31, ARHGAP5, ARID1A, ARID1B, ARID5B, ARIH2, ARL2BP, ARL6IP1, ARL6IP4, ARL6IP5, ARMC9, ARNT2, ARPC3, ARPC4, ARPP19, ARSG, ASAP2, ASB3, ASXL2, ATG7, ATM, ATP1A1, ATP2A2, ATP2C1, ATP5F1D, ATP5F1E, ATP5IF1, ATP5MC1, ATP5MC2, ATP5MC3, ATP5ME, ATP5MK, ATP5PO, ATP6V0B, ATP6V1E1, ATP6V1F, ATRAID, ATXN1, ATXN2L, AURKA, AURKAIP1, B2M, B4GALT1, B4GALT5, BACC1, BAG6, BAMBI, BANF1, BBLN, BCAR3, BCAS3, BCL2L13, BCLAF1, BFAR, BICD1, BID, BLOC1S1, BLOC1S6, BLVRB, BMPR2, BMS1, BNC2, BOD1L1, BOLA2, BRAF, BRD10, BRD2, BRD9, BRI3, BRK1, BRWD1, BSG, BTD, BTG1, BZW1, C10orf90, C11orf58, C12orf57, C12orf76, C16orf95, C19orf53, C1orf122, C1orf21, C5orf24, C6orf62, C8orf33, CABLES1, CALD1, CAMKMT, CANX, CAPG, CAPN3, CAPRIN1, CAPZA1, CAPZA2, CARD19, CARHSP1, CARMIL1, CAST, CAVIN3, CBLB, CBR3, CBX3, CCAR1, CCDC14, CCDC50, CCDC85B, CCNY, CCT5, CD151, CD320, CD81, CD9, CDH2, CDK2, CDKAL1, CDKN2A, CDV3, CDYL, CEBPZ, CEBPZOS, CELF1, CELF2, CENPF, CENPH, CENPN, CENPX, CERT1, CETN3, CFAP97, CFDP1, CGGBP1, CHCHD10, CHCHD2, CHD6, CHD7, CHD9, CHMP2A, CHSY1, CIAO2B, CIB1, CISD1, CISD2, CKAP4, CKS1B, CKS2, CLASP1, CLCN5, CLCN7, CLIC1, CLPP, CLPTM1L, CLTA, CLTC, CMPK1, CMSS1, CMTM6, CNBP, CNIH4, CNOT1, CNOT2, CNP, COA3, COA4, COA6, COL4A2, COLGALT1, COMMD4, COMMD6, COPB1, COPB2, COPE, COPG1, COPRS, COPS2, COPS6, COPS9, CORO1C, COTL1, COX16, COX20, COX5A, COX6A1, COX7C, COX8A, COXFA4, CPEB1, CPN1, CPQ, CPSF6, CREB3L2, CREG1, CRLF3, CRTAP, CRTC3, CS, CSAG1, CSDE1, CSE1L, CSF2RA, CSNK1G1, CSRP2, CST3, CSTF3, CSTPP1, CTBP2, CTNNAL1, CTNNB1, CTNNBL1, CTNND1, CTSD, CTTN, CUL1, CUTA, CWC15, CYBA, CYC1, CYCS, DAAM2, DAD1, DAG1, DARS1, DCLK1, DCT, DCTN3, DCTN4, DCXR, DDIT4, DDT, DDX1, DDX27, DDX3X, DDX5, DDX52, DDX6, DENND1A, DENND2B, DENND4A, DENND5B, DGUOK, DHX15, DHX30, DHX40, DHX8, DHX9, DIAPH2, DIP2A, DIP2B, DIP2C, DMXL1, DNAH14, DNAJA2, DNAJB6, DNAJC10, DNAJC13, DNAJC21, DNPH1, DOCK10, DPM1, DPM3, DPY30, DPYSL2, DRAP1, DSTN, DSTYK, DUSP6, DYNC1H1, DYNC1I2, DYNC1LI1, DYNC2H1, DYNLL1, DYNLRB1, DYNLT1, DYRK1A, E2F3, EBNA1BP2, ECH1, ECI1, EDF1, EEF1A1, EEF1B2, EEF1D, EEF1G, EFNA5, EFTUD2, EGLN3, EHMT1, EIF1, EIF1B, EIF2A, EIF2S3, EIF3E, EIF3F, EIF3G, EIF3H, EIF3I, EIF3J, EIF3K, EIF4A1, EIF4EBP1, EIF4G2, EIF4G3, EIF6, ELF1, ELK3, ELMO1, ELOC, EMC3, EMC6, EMP1, EMP2, EMP3, EPS15, ERBB3, ERBIN, ERC1, ERCC6L2, ERGIC1, ERH, ERP29, ETFB, ETS1, ETV4, ETV5, EWSR1, EXOSC7, EXT1, EYA3, EYA4, EZR, FAM120A, FAM13B, FAM162A, FAM168A, FAM222B, FAM234A, FAM32A, FAM50A, FAR2, FBXL17, FBXL20, FBXO11, FBXW11, FDFT1, FDPS, FGD4, FGF13, FHL2, FILIP1L, FIP1L1, FLNA, FMC1, FMNL2, FNIP2, FOXP1, FRMD4A, FRMD5, FTH1, FTL, FUBP1, FXR1, FXYD5, FYN, GAB1, GABARAPL2, GADD45GIP1, GAPDH, GART, GATAD2A, GATAD2B, GCNT2, GDF15, GDI2, GFM1, GIPC1, GJB1, GLO1, GLRX2, GLRX5, GLS, GNAQ, GNAS, GNB1, GNG11, GNG5, GNL3L, GNPTAB, GOLGA4, GOLGB1, GOLM1, GOT2, GPI, GPM6B, GPNMB, GPS2, GPX4, GRB10, GRHPR, GSN, GSTO1, GSTP1, GTF2A2, GTF2F1, GTF2H3, GTF2I, GUK1, GULP1, GXYLT2, GYG2, GYPC, H1-10, H1-3, H2AJ, H2AZ1, H2AZ2, H3-3B, HAGH, HAX1, HDDC2, HEATR1, HEBP1, HELZ, HERC2, HERC4, HES1, HEXB, HIBCH, HIF1A, HINT1, HINT2, HIPK2, HMCN1, HMG20A, HMG20B, HMGA2, HMGB2, HMGB3, HMGN2, HNRNPA3, HNRNPDL, HNRNPH1, HNRNPK, HNRNPL, HNRNPM, HNRNPU, HNRNPUL1, HPS3, HPS4, HSBP1, HSD17B10, HSD17B12, HSD17B4, HSP90AB1, HSPG2, IARS2, IDH1, IER2, IER3, IFI16, IFT25, IGF1R, IGF2BP3, IGF2R, IGSF11, IGSF3, IKBIP, IL12RB2, IL16, IL1RAP, IL1RAPL1, ILF2, ILF3, IMMP2L, INPP5F, IPO7, IQGAP1, IREB2, ISG20, IST1, ITCH, ITGB1, ITGB3BP, ITPR1, JARID2, JPT1, JTB, JUND, KANSL1, KANSL1L, KARS1, KAT2B, KAT6B, KCNAB2, KCNN2, KCNQ5, KCTD20, KDELR1, KDELR2, KDM2A, KDSR, KHSRP, KIAA0319L, KIAA1549L, KIF13A, KIF5B, KIF6, KIFC3, KIRREL1, KMT2E, KNOP1, KPNA1, KPNA2, KTN1, LAGE3, LAMC1, LAMP2, LAMTOR2, LAMTOR4, LAMTOR5, LAPTM4A, LARP1, LARP4B, LDHA, LDLRAD3, LGALS1, LGALS3, LHFPL2, LHFPL3, LLPH, LMAN1, LMO4, LONP1, LONP2, LPXN, LRBA, LRCH3, LRMDA, LRP6, LRPPRC, LRRC59, LY6E, LYST, LZTS1, M6PR, MAD1L1, MAFF, MAGED2, MAGI2, MAGOHB, MAML2, MAML3, MANF, MAP2K2, MAP3K13, MAP4K3, MAP4K4, MAP7D3, MAPK1, MAPK6, MARCKS, MAT2A, MBNL1, MBNL2, MBP, MBTPS1, MCL1, MCRIP2, MCTP1, MCUR1, MDH1, MDH2, MDM4, MECP2, MED13, MED13L, MED15, MEF2C, MEIS2, METAP2, METRN, METTL15, METTL26, METTL2B, METTL5, MFGE8, MFSD12, MGAT5, MGST3, MIB1, MICAL3, MICOS13, MICU1, MIEN1, MIF, MIGA1, MIMS2, MITD1, MLLT10, MOB1A, MORC3, MPC2, MPG, MRPL1, MRPL11, MRPL12, MRPL14, MRPL17, MRPL18, MRPL19, MRPL21, MRPL27, MRPL28, MRPL33, MRPL40, MRPL41, MRPL51, MRPS11, MRPS12, MRPS15, MRPS16, MRPS18B, MRPS23, MRPS24, MRPS26, MRPS27, MRPS34, MRPS7, MSH3, MSI2, MT-ATP6, MT-ATP8, MT-CYB, MT-ND2, MT-ND3, MT-ND4L, MT-ND5, MT-ND6, MT2A, MTR, MXI1, MYDGF, MYEF2, MYG1, MYH13, MYL12A, MYL12B, MYL6, MYO10, MYO1D, MYO5A, MYO9B, MZT2A, MZT2B, NAA10, NAA50, NACA, NAMPT, NANS, NARS1, NARS2, NASP, NBL1, NCBP2, NCK1, NCKAP1, NCOA7, NDUFA10, NDUFA12, NDUFA13, NDUFA3, NDUFA5, NDUFA6, NDUFA7, NDUFA8, NDUFAB1, NDUFAF3, NDUFB1, NDUFB10, NDUFB11, NDUFB5, NDUFB7, NDUFB8, NDUFC2, NDUFS1, NDUFS2, NDUFS3, NDUFS7, NDUFS8, NDUFV1, NDUFV2, NEDD4L, NEDD8, NFAT5, NFATC2, NFE2L1, NFE2L2, NFIB, NFIX, NFKB1, NGRN, NICOL1, NIPSNAP2, NKAP, NLGN1, NME1, NME2, NME3, NME4, NMT1, NNT, NONO, NOP53, NPEPPS, NQO1, NRBF2, NSA2, NUCB2, NUCKS1, NUDC, NUDT1, NUDT4, NUPR1, OARD1, OAT, OAZ1, OGT, OSBPL10, OSBPL1A, OSBPL9, OSTC, OSTM1, OXCT1, OXLD1, P4HA1, PABPC1, PABPC4, PACSIN2, PAFAH1B2, PAN3, PARD3, PARG, PARK7, PARL, PARN, PARP1, PARVB, PAXX, PBRM1, PCBD1, PCBP2, PCCA, PCLAF, PDCD10, PDCD11, PDCD4, PDCD6, PDCD6IP, PDCD7, PDE10A, PDIA4, PDLIM4, PDXDC1, PDXK, PDZRN3, PET100, PFDN1, PFDN5, PGLS, PGP, PHACTR1, PHB1, PHGDH, PHLDA2, PHLPP1, PICALM, PIK3C2A, PIK3CB, PIN1, PIP4K2A, PKD2, PKM, PLA2G6, PLAAT3, PLCB1, PLCG2, PLEKHM2, PLOD2, PLOD3, PLP1, PLP2, PLS3, PMPCB, PNO1, PNPT1, POGZ, POLA1, POLR2G, POLR2H, POLR2J, POLR2L, POLR3K, PON2, POP5, POU2F1, PPDPF, PPIG, PPIH, PPM1G, PPP1CB, PPP1R10, PPP1R14B, PPP2CA, PPP2R5E, PPP6R2, PPP6R3, PPT1, PRC1, PRDM7, PRDX1, PRDX2, PRDX4, PRDX5, PRDX6, PRELID1, PRELID2, PREPL, PRKAR1A, PRKCE, PRKD1, PRKD3, PRKDC, PROS1, PRP4K, PRRC2B, PSAP, PSAT1, PSIP1, PSMA5, PSMA6, PSMB1, PSMB2, PSMB3, PSMB5, PSMB6, PSMB7, PSMC5, PSMD11, PSMD14, PSMD4, PSMD7, PSMD8, PSMD9, PSME2, PSME3, PTBP2, PTCD3, PTPN2, PTPN9, PTPRA, PTPRG, PTPRJ, PTPRM, PTPRS, PTS, PTTG1, PUM1, PUM2, PUS7, PYCR1, PYGB, PYURF, QSER1, RAB11A, RAB13, RAB27A, RAB2A, RAB34, RAB4A, RAB5IF, RAB6A, RABAC1, RABGAP1L, RACK1, RAD23A, RALBP1, RAN, RANBP1, RAP2B, RAPGEF2, RARS1, RASA1, RASSF3, RBBP4, RBCK1, RBM3, RBM39, RBM6, RBMS1, RBMX, RBPJ, RBX1, RCC2, RCN3, RDX, RECQL, REEP5, RER1, RERE, REV3L, REX1BD, REXO2, REXO4, RHEB, RHOC, RLIM, RMND1, RNASEH2C, RNASEK, RNF111, RNF13, RNF144A, RNF145, RNF181, RNF213, RNF7, RNH1, RNLS, RNMT, ROMO1, RPAP3, RPF1, RPL10, RPL10A, RPL13, RPL13A, RPL14, RPL15, RPL17, RPL18, RPL18A, RPL22L1, RPL23, RPL23A, RPL29, RPL31, RPL34, RPL35A, RPL36, RPL36A, RPL36AL, RPL37, RPL37A, RPL38, RPL39, RPL39L, RPL41, RPL7A, RPL8, RPLP0, RPN1, RPRD1A, RPRD2, RPS10, RPS16, RPS17, RPS19BP1, RPS2, RPS21, RPS27, RPS28, RPS29, RPS3, RPS4X, RPS5, RPS6KA2, RPS6KA3, RPS9, RPSA, RPTOR, RRBP1, RREB1, RRP15, RRP7A, RSL24D1, RTF2, RTRAF, RUNX1, RXYLT1, RYBP, S100A10, S100A11, S100A4, SAFB, SAMD4A, SAP18, SASH1, SAT2, SCAND1, SCARB2, SCD, SCFD2, SDC3, SDCBP, SDCCAG8, SDHB, SDHD, SEC13, SEC61B, SEC62, SELENOH, SELENON, SELENOW, SEMA5A, SEMA6A, SEPTIN9, SERF2, SERINC5, SERP1, SERPINE2, SET, SETD2, SETX, SF3B2, SF3B3, SF3B5, SF3B6, SGCD, SGK1, SH3BGRL, SH3BGRL3, SH3BP5, SH3D19, SHC4, SHQ1, SHTN1, SIK3, SIL1, SIVA1, SKIC3, SLC1A4, SLC1A5, SLC23A2, SLC24A5, SLC25A16, SLC25A3, SLC25A6, SLC35B2, SLC35D4, SLC35F1, SLC38A2, SLC39A10, SLC39A11, SLC39A6, SLC3A2, SLC44A1, SLC60A2, SLC7A5, SLCO4A1, SLIRP, SLMAP, SLX9, SMAD5, SMARCD1, SMC3, SMC4, SMG1, SNF8, SNRNP200, SNRNP27, SNRNP70, SNRPA1, SNRPB, SNRPB2, SNRPD1, SNRPD3, SNU13, SNUPN, SNX1, SNX10, SNX4, SOD1, SON, SORBS1, SORBS2, SORT1, SOX10, SOX4, SOX5, SOX6, SPARC, SPART, SPATS2, SPCS1, SPCS3, SPG21, SPPL3, SPRED2, SPTBN1, SQSTM1, SREBF2, SRGAP1, SRI, SRSF1, SRSF7, SSB, SSNA1, SSR1, SSR2, SSR3, SSR4, SSU72, ST13, ST3GAL1, ST3GAL4, ST3GAL5, ST3GAL6, ST6GAL1, ST8SIA1, STAG1, STAG2, STAM, STARD7, STAT3, STAU2, STK10, STMN1, STUB1, SUMF1, SUMO3, SUPT3H, SURF6, SVIL, SVIP, SWAP70, SYF2, TAF1, TAF10, TAF11, TAF1D, TAGLN2, TALDO1, TANC1, TAOK1, TAOK3, TAPBP, TARS1, TARS3, TASP1, TATDN1, TBC1D14, TBC1D22A, TBC1D4, TBC1D8, TBCA, TBL1X, TBL1XR1, TCEAL4, TCEAL8, TCEAL9, TCF25, TCF7L2, TECR, TENM3, TENT2, TERF2IP, TEX14, TFAP2A, TFAP2C, TFG, THADA, THOC7, THUMPD3, TIAM1, TIMM10, TIMM13, TIMM23, TIMM44, TIMP1, TIMP3, TKT, TLE1, TLE5, TLN1, TM2D1, TM7SF3, TMA16, TMA7, TMCC1, TMCO1, TMED2, TMED3, TMED9, TMEM106C, TMEM117, TMEM126A, TMEM135, TMEM141, TMEM147, TMEM14A, TMEM14C, TMEM160, TMEM161B, TMEM167A, TMEM181, TMEM192, TMEM208, TMEM219, TMEM258, TMEM263, TMEM87A, TMF1, TMSB10, TNFRSF12A, TNFRSF14, TNIK, TNPO1, TNPO3, TNRC6A, TNRC6B, TOMM5, TOMM6, TOR1AIP2, TPI1, TPM4, TPP1, TPR, TPRKB, TRA2B, TRAPPC1, TRAPPC5, TRAPPC9, TRIB2, TRIM2, TRIM33, TRIP12, TRIR, TRMT112, TRPM1, TRPM7, TRRAP, TSN, TSNAX, TSPAN14, TSPAN3, TSPAN4, TSPO, TSR1, TTL, TUBA1B, TUBA1C, TUBB2A, TUBB4B, TULP4, TUSC3, TXLNA, TXN, TXNL4A, TYMS, TYR, UACA, UBA1, UBAC2, UBAP2, UBAP2L, UBB, UBC, UBE2E1, UBE2G1, UBE2G2, UBE2H, UBE2K, UBE2M, UBE2Q2, UBE2S, UBE4B, UBR5, UBXN1, UBXN2A, UFC1, UGP2, UPF2, UQCC5, UQCRC2, UQCRFS1, UQCRQ, URB1, USE1, USP22, USP32, USP33, USP34, USP48, USP54, USP9X, UTP11, UTP20, UXT, VAMP5, VAMP7, VAT1, VBP1, VCL, VDAC2, VEGFB, VEPH1, VGLL4, VKORC1, VMA21, VMP1, VPS13C, VPS28, VPS29, VPS37B, VPS53, VWA8, WARS1, WASF2, WDFY1, WDR12, WDR27, WDR43, WDR45B, WDR70, WDR73, WDR83OS, WLS, WWTR1, XIAP, XPO6, XPOT, XYLB, YAF2, YAP1, YBX1, YEATS2, YIF1A, YTHDC1, YTHDF2, YWHAE, YWHAG, YWHAZ, ZC3H12C, ZC3H4, ZC3H7A, ZCCHC17, ZCCHC7, ZCCHC9, ZEB2, ZFHX3, ZFP36L1, ZFYVE16, ZMYM4, ZMYND8, ZNF106, ZNF207, ZNF609, ZNF652, ZNF654, ZNF706, ZNF827, ZYX
